Gene lists read by software from the paper's tables and supplementary files (Rummagene). Names were converted to human gene symbols, whatever the organism studied; row order is not kept.

Genes (30): ACACA, ACAT2, ACLY, ACSS2, CHRNA1, CKB, CPT1A, CYP17A1, CYP1A1, DNAJB5, FASN, G6PD, GCAT, GPI, GPT2, HAGH, IDI1, INSIG1, LDLR, LSS, OCLN, PCYT2, PKD2L1, S1PR3, SCD, SLC25A4, SLC4A11, SLC6A4, SOST, TKT
Column: pone.0218723.s002.xlsx-Pathways_LPHE-LPLE_PREG-Molecules
Caption: lists of significantly affected pathways for the LPHE-LPLE and HPHE-HPLE comparisons are given in **S2 Table**  All pathways affected by differently expressed genes between treatment comparisons at month seven of pregnancy.(XLSX)  Click here for additional data file

Genes (18): ACACA, ACSS2, BDH1, CPT1A, CYP1A1, EBP, FASN, GCAT, GPT, IDI1, INSIG1, LMO7, MGST1, PCYT2, PDE1B, PNPLA3, SCD, SLC25A4
Column: pone.0218723.s002.xlsx-Pathways_HPHE-HPLE_PREG-Molecules

Genes (68): AACS, ACACA, ACAT2, ACLY, ACSS2, ADAMTS16, ANGPTL8, ATP12A, BDH1, CHRNA1, CKB, CPT1A, CYP17A1, CYP1A1, CYP51A1, DEPP1, DHCR24, DHCR7, DLK1, DMBT1, DNAJB5, EPCAM, FASN, G6PD, GCAT, GLYAT, GPI, GPT2, HAGH, HMGCS1, IDI1, INSIG1, KLF11, LDLR, LPIN1, LSS, MAMDC2, MERTK, MID1IP1, MT-CO1, MT-ND6, MVD, OCLN, PCYT2, PDK4, PKD2L1, PRUNE2, S1PR3, SCN3B, SLC16A7, SLC25A1, SLC25A4, SLC4A11, SLC6A4, SOST, SQLE, TC2N, TKT, TM7SF2, TMEM140, TMEM182, TMEM266, TP53INP2, TXNIP, UCP2, XRCC3, ZC3H6, ZNF791
Column: pone.0218723.s001.xlsx-DEG_LPHE-LPLE_PREG-Gene_Symbol
Caption: no DEG when comparing HPHE and LPHE. All post-treatment comparison DEG are listed in **S1 Table**  Post-treatment differences between dietary treatments.All differentially expressed genes (DEG) from energy treatment comparisons at month 7 of pregnancy.(XLSX)  Click here for additional data file

Genes (47): ACACA, ACSS2, AGPAT2, ANGPTL4, ANGPTL8, ATP10A, ATP12A, BDH1, CA4, COLEC12, CPT1A, CYP17A1, CYP1A1, DBI, DGAT2, DRC11L, EBP, ECRG4, FASN, FBLN5, GCAT, GLYAT, GPAM, GPT, IDI1, INSIG1, KLF11, KRT10, LGALS12, LMO7, MGST1, MID1IP1, MVD, PCYT2, PDE1B, PDK4, PI16, PKD2L1, PRUNE2, RASL11B, SLC25A1, SLC25A4, SPP2, TECTB, TMEM140, TXNIP, UCP2
Column: pone.0218723.s001.xlsx-DEG_HPHE-HPLE_PREG-Gene_Symbol

Genes (5): ATP10A, CD248, FNDC1, PI16, WNT2B
Column: pone.0218723.s001.xlsx-DEG_LPLE-HPLE_PREG-Gene_symbol

Genes (466): A4GALT, AACS, ABCA10, ABCD1, ACACA, ACKR1, ACKR2, ACSBG1, ACTA1, ADA2, ADAMTS19, ADCY5, ADORA1, ADORA3, ADTRP, AIF1, ALDOC, ALOX5, ALOX5AP, AMOTL2, ANGPTL8, ANPEP, AOAH, AOC1, ARHGAP18, ARHGAP22, ARHGAP30, ARHGAP45, ARHGDIB, ARHGEF37, ARHGEF5, ASGR1, ASIC2, ASRGL1, AXIN2, BAIAP2L1, BATF3, BCL6, BMP4, BMP7, BPI, BTK, C16orf54, C19orf12, C1QA, C1QB, C1QC, C1QTNF6, C2, C3AR1, C5AR1, C6orf132, CA11, CA5B, CACNA1G, CADM3, CAPG, CAPN6, CAT, CBX4, CCL2, CCL24, CCN5, CCND1, CCR5, CD14, CD163, CD1E, CD22, CD300E, CD48, CD53, CD59, CD5L, CD68, CD74, CD86, CDC42BPG, CDHR4, CDKN1A, CDKN2B, CFP, CHI3L1, CHRDL1, CHRNA3, CHST1, CHURC1-FNTB, CLDN10, CLDN15, CLEC4A, CNTN4, COL11A1, COL18A1, COL1A2, COL21A1, COLGALT1, CORO1A, COTL1, COX19, CP, CPA3, CPAMD8, CPE, CPZ, CR2, CRABP1, CRB1, CREB3, CRHR2, CRISPLD1, CRTAC1, CSF1, CSF1R, CSF2RB, CTF1, CTSS, CX3CR1, CXCL12, CYBA, CYBB, CYP1A1, CYP1B1, CYP2U1, CYTH4, DACT2, DDAH1, DENND1C, DLK1, DOCK2, DOK2, DUOX2, DUOXA1, DUOXA2, ECRG4, EEPD1, EMILIN3, EMP1, EMP3, EN1, ENPP5, ERRFI1, ESR1, ETNPPL, EVI2B, F13A1, FADS2, FAM180A, FCER1A, FCER1G, FCER2, FCRL5, FERMT3, FGD2, FGD3, FGF1, FGF7, FGL1, FHL1, FSTL3, FTH1, FXYD1, FYN, FZD1, GALNT15, GALNT16, GALNT2, GALNT9, GAPT, GAS2L2, GDA, GGH, GMFG, GNA14, GNA15, GPER1, GPI, GPNMB, GPR162, GPR183, GPR34, GPRC5A, GPX3, GPX7, GRAP2, GREB1, GSE1, GSN, GSTM3, GZMB, HABP4, HACD4, HADH, HAS2, HCK, HCLS1, HDC, HK2, HK3, HLA-DOB, HMCN2, HPCAL4, HR, HRH1, HS3ST1, HS6ST1, HSPB8, HTR7, HTRA3, IFI30, IGFBP2, IKZF1, IL10RA, IL17RB, IL17RE, IMP3, INPP5D, IRF2BP2, IRF2BPL, IRF5, ISLR, ISM1, ITGA11, ITGB2, ITIH5, ITM2B, ITPRIPL1, JAML, KAZN, KCNK3, KCNK5, KCP, KERA, KIAA1755, KIT, KLF11, LAMA2, LAMP3, LAPTM5, LAT, LAT2, LBP, LCP1, LCP2, LDHB, LEP, LGALS1, LGALS3, LGALS3BP, LMNA, LOXL4, LPCAT3, LPXN, LRP4, LRRC20, LRRC55, LTC4S, LY6E, LY86, LYZ, MAFB, MAFF, MAMDC2, MAOB, MAP4K1, MATN4, ME1, ME3, MEDAG, MEIS2, MEST, METRNL, MILR1, MMP14, MMP15, MRC1, MS4A2, MSR1, MTURN, MXRA8, MYB, MYBPH, MYO1F, N4BP2L1, NCF2, NCKAP1L, NCOR2, NDRG1, NFIL3, NHERF4, NHSL1, NKD1, NKG7, NLRP3, NMB, NNAT, NPY1R, NPY5R, NREP, NUAK2, NUP210, NUPR1, OTULINL, P2RY12, P2RY13, PAPSS2, PC, PCCA, PCOLCE2, PCSK5, PDE7B, PDK4, PDP2, PDPN, PDXP, PEG3, PEPD, PGD, PHLDA1, PHYHD1, PIEZO2, PKIB, PLA2R1, PLAT, PLBD2, PLD4, PLIN4, PLPP2, PLTP, PLXNA4, PLXND1, PMM2, PODN, PON3, POSTN, PPM1L, PPP1R3C, PRLR, PRR5L, PRRT4, PRSS23, PTAFR, PTPN6, PTPRC, PVALB, QPCT, RAB3B, RAC2, RARA, RARRES1, RASGRP4, RASSF5, RENBP, RFX2, RGN, RGS14, RGS5, RHOG, RNASE6, ROBO3, RPS6KA1, RSPO3, RUNX2, RXRG, S100A4, S100A5, S100B, SAMSN1, SCARA5, SCARB2, SCRN1, SDC1, SDC4, SELE, SELL, SELP, SELPLG, SEMA6C, SERPINB6, SERPINE1, SERTAD4, SFRP5, SHCBP1, SIGLEC1, SLA, SLC25A25, SLC25A34, SLC2A1, SLC2A12, SLC2A4, SLC37A2, SLC45A3, SLC5A6, SLC7A10, SLITRK4, SNCG, SOCS1, SORD, SORL1, SOST, SPI1, SPN, SPSB1, SPTA1, SRGN, STAT5A, STYK1, SULF1, SUSD4, SYK, TAGLN2, TAX1BP3, TBC1D24, TBXA2R, TCIM, TENT5B, TESC, TESPA1, TFPI2, TFRC, TGFB2, TH, THBD, THBS2, THEMIS2, TIMD4, TINAGL1, TIPE2, TMEM156, TMEM182, TMEM266, TMSB4X, TNFAIP6, TNNI2, TOB2, TPBG, TPPP, TRIM8, TSC22D2, TSPO, TWIST2, TYROBP, TYRP1, UCHL1, UNC79, UNC93B1, VASN, VAV1, VIM, VLDLR, VNN2, VSIG4, VSTM1, VWCE, WAS, WFS1, WNT11, WNT2, WWC1, XG, XYLT1, ZAP70, ZBTB7B, ZFP36L2, ZNF385A, ZNF503, ZNF703
Column: pone.0218723.s005.xlsx-DEG_12MO_PREG_LPLE-Gene_Symbol
Caption: All DEG (FDR<0.05) between experimental feeding period (12MO) and month 7 of pregnancy (PREG) for heifers fed a low-protein, low-energy diet (LPLE) during the experimental feeding period.(XLSX)  Click here for additional data file

Genes (296): A4GALT, ABAT, ACE2, ACKR2, ACKR4, ADAMTS20, ADAMTSL1, ADCY5, ADHFE1, AGPAT2, ALDH5A1, ALDH6A1, ALOX5, ALOX5AP, ANPEP, AOC1, AP3M2, APOE, ARHGEF5, ASGR2, ASS1, ATP11B, AXIN2, BAIAP2L1, BATF3, BCKDHB, BDH1, BOLA3, BPI, BTC, C1QA, C1QB, C1QC, C1QTNF6, CA2, CAPN6, CCDC85C, CCL24, CCL8, CCN5, CCNE2, CD163, CD300E, CD5L, CDHR4, CDKN1A, CDKN1C, CDKN2B, CHAF1A, CHCHD10, CHPF, CHPT1, CHRNA3, CHST1, CILP, CKB, COL21A1, COL6A3, COL6A6, COQ2, COX5A, CP, CPED1, CRHR2, CRYM, CSF1R, CSF2RB, CXADR, CYP1A1, CYP2B6, DBT, DCLK1, DDAH1, DDIT4L, DDO, DDT, DECR1, DLK1, DOK7, DRC11L, DYRK3, ECHS1, ECRG4, EDA, EDNRB, EIF4EBP1, EMILIN2, EMP3, EMX2, ENPP1, ETFA, F13A1, FABP7, FAM180A, FANCD2, FASN, FBLN1, FCER2, FGF1, FGF13, FGL1, FHL1, FIBIN, FN1, FSTL3, GALNT15, GALNT16, GAPT, GAS2L2, GCAT, GDF10, GFPT2, GLYAT, GPAM, GPRC5A, GPT2, GPX3, GRB10, GREB1, HAGH, HCN1, HK3, HPD, HRH1, HSD17B12, HSD17B7, HSPB8, HTRA3, HYKK, IDH3B, IGDCC4, IGFBP2, IGFBP5, IL17RE, IRF4, ITIH5, IVD, KCNB2, KERA, KIT, L2HGDH, LARP6, LGALS12, LGALS3, LIMS1, LOXL4, LRATD1, LRG1, LRP4, LTC4S, LY6E, MAMDC2, MAOA, MAOB, MAPT, MCCC1, MCCC2, MCEE, MCM10, MCRIP2, ME3, MEDAG, MELTF, MME, MMUT, MRC1, MST1, MT-ATP6, MT-CO1, MT-CO2, MT-CO3, MT-ND1, MT-ND2, MT-ND3, MT-ND4, MT-ND5, MT-ND6, MXRA5, MYL9, NCF1, NDUFA10, NECAB3, NES, NKD1, NMB, NNAT, NOS3, NOX5, NRK, NUPR1, OLFM2, OSR2, OTULINL, OXCT1, P2RY13, P4HA3, PARM1, PCCA, PCCB, PCK2, PCOLCE2, PDE6A, PDPN, PEX3, PFKFB1, PHACTR1, PKD2L1, PKNOX2, PKP2, PLA2G7, PLPP2, PLTP, PLXNA4, POLE, POSTN, PPM1K, PPP2R2C, PRKG2, PRND, PROSER2, PRR15L, PRSS23, PSTPIP1, PSTPIP2, PTPN4, PTPRU, PVALB, QPCT, RAB3B, RABGGTB, RAC2, RAPGEF5, RARRES1, RASGRP4, RGS5, RGS7, RGS9, RNASE6, S100A4, S100A5, S100A9, S100G, SACK1D, SARDH, SCARA5, SDC1, SDSL, SEC16B, SELENOW, SERPINA5, SERTAD4, SFRP5, SFXN2, SGK1, SHANK1, SHCBP1, SHMT1, SIGLEC1, SLC12A2, SLC16A3, SLC16A7, SLC25A1, SLC25A36, SLC25A4, SLC25A5, SLC67A1, SLCO2A1, SNCG, SP7, SPP1, SPSB1, SRCIN1, STYK1, SYN2, TCF15, THBS2, THEM4, TLR5, TNFSF18, TOM1L1, TSPAN7, TTPA, TYRP1, TYW1, UBXN1, UCHL1, UNC79, UQCRB, UQCRFS1, VNN1, VNN2, VSTM4, WNT16, WWC1, ZBTB46, ZNF703
Column: pone.0218723.s006.xlsx-DEG_12MO-PREG_HPLE-Gene_Symbol
Caption: at PREG. The full lists of DEG between 12MO and PREG are shown in S3–**S6**  All DEG (FDR<0.05) between experimental feeding period (12MO) and month 7 of pregnancy (PREG) for heifers fed a high-protein, high-energy diet (HPHE) during the experimental feeding period.(XLSX)  Click here for additional data file

Genes (89): A4GALT, ACKR2, ADCY5, ALOX5, ALOX5AP, ANPEP, AOC1, ARHGEF5, AXIN2, BATF3, BPI, C1QA, C1QB, C1QC, CCL24, CCN5, CD163, CD300E, CD5L, CDHR4, CFD, CHRNA3, CHST1, CSF1R, CSF2RB, CST3, CYP1A1, DDAH1, DLK1, EMP3, F13A1, FAM180A, FGL1, FHL1, FSTL3, GALNT15, GALNT16, GAPT, GAS2L2, GPRC5A, GPX3, GREB1, HK3, HRH1, HTRA3, IGFBP2, IL17RE, ITIH5, KIT, LGALS3, LOXL4, LRP4, LTC4S, LY6E, MAMDC2, ME3, MEDAG, MRC1, NMB, NUPR1, OTULINL, P2RY13, PCCA, PCOLCE2, PDPN, PLPP2, PLTP, PLXNA4, POSTN, PYCARD, QPCT, RAB3B, RAC2, RARRES1, RASGRP4, RNASE6, S100A4, SCARA5, SFRP5, SHCBP1, SIGLEC1, SNCG, STYK1, THBS2, TYRP1, UCHL1, VNN2, WWC1, ZNF703
Column: pone.0218723.s011.xlsx-Common_DEG_12MO-PREG-Unnamed_1
Caption: displayed a similar up- or down-regulation in all groups. These genes are listed in **S11 Table**  Genes differentially expressed between experimental feeding period (12MO) and month 7 of pregnancy (PREG, 20 (HE) and 24 (LE) mo of age) common to all treatment groups.(XLSX)  Click here for additional data file

Paper: PMC6609222
